Paper: PMC11388079
Gene lists read by software from the paper's tables and supplementary files (Rummagene). Names were converted to human gene symbols, whatever the organism studied; row order is not kept.

Column: thnov14p4948s1.pdf-0-PLAG1
Genes (26): BCL11A C21orf58 CDK1 DKK1 DRC11 ELP1 FAM3B FBLN1 FRAS1 HELLS KLB LEF1 LINGO1 MAP7D2 MBNL3 MDK MKI67 MSI1 MYH10 PTK7 QPRT RRM2 SLC16A10 SP5 TSPAN5 VSNL1

Column: thnov14p4948s1.pdf-1-CCNB1
Genes (43): APCDD1 BUB1B CCNA2 CDC25C CHTF18 CLCN5 DAB1 DEPDC1 DGKD ERP27 ETV4 GDF11 GLUD1 HIC2 HMGCR ITPR2 KIF18B KITLG KNTC1 LRP1 MACROH2A2 MDFI MEX3A MFAP2 MYBL2 NRXN3 PARPBP PGC PHYHIPL PIF1 PLCG1 RFC3 SEMA4G SERPINE2 SGO2 SLC25A36 SOX12 SPC25 TBCK TMEM245 TRIM24 UTRN ZNF334

Column: thnov14p4948s1.pdf-4-HIST1H4A
Genes (45): ARHGDIB BBOX1 CASP7 CCDC32 CD68 CD9 CHAC2 CLDN7 CLEC2B CYP2C18 CYP2C9 EDN1 EPB41L1 ERMAP F2R FBXL2 FOS FSCN1 GABARAPL1 GNG11 H4C12 H4C16 HACD1 IL11 KLF4 LIF MLLT11 NOXRED1 PCDHB5 PGM2L1 PLEKHH2 PRSS23 RND1 SCN1B SERPINE2 SIX4 SNX16 SPRY4 THBS1 TIGIT TM4SF19 UBASH3B ZNF117 ZNF596 ZSWIM4

Column: thnov14p4948s1.pdf-10-SPHK1
Genes (44): A4GALT AMIGO2 ANKRA2 ARRDC3 C8orf88 CCDC68 CCSAP CD55 CEP290 CFI EPS8 FAM171A1 FGF18 FLNC FOSB GPR157 H2AP IGFBP7 IL15RA INTS2 KCTD1 KITLG LYPD6 MMP24 MYC NABP1 NCK1 NIPSNAP3A OXTR PCDHB3 PCED1B PPP1R3B PRDX4 RANBP6 RHOH SMIM14 TIMP4 TMEM156 TUFT1 UGT2B15 USP50 VIM VNN2 ZNF671

Column: thnov14p4948s1.pdf-17-HEATR5B
Genes (45): AASS ADGRG6 ANK3 ANKDD1B ARFIP1 ASAP2 BBS1 CARD6 CD46 CDC42BPA CPT1A DCAF6 DHFR2 DNAAF19 DNAJC2 GCLC H2AC7 HIC1 HMMR IFT56 IGF2R ISM1 KATNIP KLHL20 KRABD5 LDLR LEPR LMO7 LNPEP LOC102724594 MAP2 MEX3D NEDD4 NINJ2 NODAL PCDHB8 RASA4 RIBC1 SDCBP SLC22A1 TIGD6 TVP23B ULBP3 ZNF664 ZW10

Column: thnov14p4948s1.pdf-20-AGTPBP1
Genes (45): AKR1C3 ANKRD1 AP3S1 ATL1 ATP2A2 ATXN7L3B C6orf141 CCDC102B CCDC74B CDK8 CENPQ CEP128 CEP97 COL28A1 CXCL8 F2RL1 FAM220A GATA2 HEATR4 INTU ITGA6 IVNS1ABP JMJD1C JUN KCNAB3 KMT2E KMT5A LDHB MAP4K5 MAT2A NIPBL PLAC8 PP2D1 PSMD10 RMDN2 RPS6KC1 S100A11 S100A14 SBF2 SP110 STAM2 SVEP1 TRNP1 WNK1 ZFAND4

Column: thnov14p4948s1.pdf-21-PCDH9
Genes (45): ADHFE1 ANKRD37 BAZ2B BROX CCZ1B CRIM1 CRIP2 CTNNA1 CTTNBP2 DOCK7 DR1 DRC4 E2F5 EEPD1 EPC2 FHL3 FYCO1 GON7 HAVCR1 IFNAR2 IL9 LRP2BP MLYCD NAA20 NIPAL2 P4HA3 PCDHB2 PIK3C2G PLPPR2 PPIP5K1 PTPRF RGS19 RNF144A SBK2 SCPEP1 SERINC1 SNAI1 SOX6 TCF3 USP16 ZC3H8 ZMYM6 ZNF134 ZNF354A ZNHIT6

Column: thnov14p4948s1.pdf-22-GAB2
Genes (45): ADGRE5 ADPRM ARHGEF35 CCN1 CCNDBP1 CDK14 CELSR1 CFAP36 COG6 CRISP3 DNM1 EPHA5 FAM162B FAM3C FOXJ3 GABRG1 GALNT5 GCSAM GLDN GRIPAP1 H2AC8 IRS1 KPNA7 LSMEM1 MTRF1 NFATC1 NIBAN2 NIPAL3 PIBF1 PRAME RPE SCTR SLC35G2 SLCO1A2 SMNDC1 SPAG9 STK10 SUN3 SVBP TBC1D10B TNFRSF21 TRAF3 UGT2B7 ZNF436 ZSWIM6

Column: thnov14p4948s1.pdf-25-WDR41
Genes (44): ADAM10 ANKS1B ARL6IP1 BPTF CDRT15 CLIP3 CTBS DST E2F3 EFL1 FAM229B FNBP1L GSK3B H3C10 H4C5 HASPIN HAUS3 INIP ITFG1 ITPRIPL2 KLF10 MAGI3 MKNK2 MRFAP1 OSBPL3 PDGFRA PKD2 PLA2R1 RFX2 RNF146 SEC16B SLC35E2B SMURF1 STXBP6 TEX9 TMEM44 TOB1 TOP1 TTC14 VCL VMP1 WDFY3 ZFAND5 ZNF443

Column: thnov14p4948s1.pdf-27-CDS2
Genes (44): ARPP21 BBS4 C6orf62 CAMK2N1 CAPN2 CFAP126 CTSC DNAJB4 DPCD ELOVL1 FAM219A FSD1L GOLM2 HSPA4L IBTK IFT81 JOSD2 KIF9 LONRF3 LRP11 MARF1 MBIP MTAP MYEOV NES P4HTM PHF7 PIK3C2B PLPP2 PODN POU6F2 PPP1R11 PRDM10 RNF103 SCRN3 SH3BP5 SLC4A4 SMIM10 SUCO TENT5C TM4SF1 TMX3 VPS26C ZNF425

Column: thnov14p4948s1.pdf-28-NRP1
Genes (45): ADGRV1 AMN1 BRPF1 CADM4 CENPF CHST11 CSRNP2 DUSP4 ERC1 ERMN FAM32A FOXP4 FRYL GNG12 GPATCH8 HECW1 HOXC6 IKZF5 KDM2A KIF16B LIPA MAGEB2 MAX MESD MET NOMO2 PLCG2 POLR3G PTTG1IP PXMP2 RALB RLF SANBR SPEF1 SYCP2L TAF1B TATDN3 TBX19 TNFRSF10B TRIM36 TTYH3 UBE2D1 UBR3 ZEB1 ZNF202

Column: thnov14p4948s1.pdf-30-LCOR
Genes (45): AKAP9 BCKDHB BOD1L1 C1QTNF3 CHMP1B CLGN CLIP1 CSTF2T DOCK9 DUSP6 FNBP1 GANAB GNA12 GOLGA8A GTF3C3 HERC2 HYI KCTD18 LTBR LZTFL1 MTHFD2L MYH11 NCAM2 NCDN NINL PDE8A PPP1R14B PPP1R21 PRSS3 PTMA PWWP2A RFX3 RTL8B SAMHD1 SLC37A3 SNX3 SYNE2 TRMT13 WSB1 ZNF37A ZNF426 ZNF830 ZSCAN18 ZSCAN32 ZSWIM9

Column: thnov14p4948s1.pdf-31-DBN1
Genes (44): ABAT AFTPH ARMCX1 CCDC71L CEP55 COL26A1 CPSF6 CRYAB DHX57 EPCAM FANCM FRK FRZB GNMT H2AC11 H4C3 HBEGF HERC3 IER5L KANSL2 MIB1 MINDY3 MTCP1 MYCBP MYCBP2 NEURL1B NR1D2 PALMD PCYOX1L PLXNA2 RGL4 RGMB SH3YL1 SNX13 SPATA17 SPIRE1 SRGAP3 STRIP2 TAF1 TAF15 TBC1D9 TMX4 TOP2B ZNF875

Column: thnov14p4948s1.pdf-33-AP2B1
Genes (45): ABCC5 AGO2 ARMCX3 BOC C1GALT1C1 CACNB3 CDR2L CREM CUZD1 DDX5 EIF4G3 ELF5 EML1 FASTKD5 FHDC1 FLNB INTS12 JAG2 KLHDC10 KMT2C MBD1 MEMO1 NBN NEU4 NRIP1 PDGFC POLR3D PTPN21 PTPRM RAB3GAP1 RBM23 REEP3 RNF44 SDAD1 SKIC3 SLC25A24 SSUH2 TMTC3 TRDMT1 TRIB1 ZIK1 ZNF222 ZNF284 ZNF621 ZNF721

Column: thnov14p4948s1.pdf-36-MROH6
Genes (45): AFM ASGR1 BAIAP2L2 C12orf57 C1QL1 C1orf54 CA5A CGREF1 CHST13 CITED4 CLDN19 CPN1 DDC DUSP15 ENTPD8 FABP1 GCKR H2BC3 INPP5J LBX2 LCN10 LCN12 MLXIPL MMEL1 MST1 MYL4 NUDT8 OCA2 PCP2 PLEKHG6 PLK5 PNMA6A RARRES1 REEP6 RTN4R SECTM1 SEZ6L2 SLC30A10 SLC34A3 SLC39A5 SLC47A1 SULT2A1 TFF2 TM7SF2 TMEM52

Column: thnov14p4948s1.pdf-37-IRX3
Genes (43): AIFM3 ANGPTL6 ANO9 ASS1 ATAD3C CLDN14 CLDN5 CLIC3 CPB2 CRACR2B CST7 CXCL6 DAB1 DUSP26 EMILIN3 FOXH1 GAMT GC GDPD3 GGT5 GLUD1 HCAR2 HSD17B2 ITPKA ITPRIPL1 JSRP1 KANK4 LRG1 LYPD6B NRAP PGF PNMA3 PRAP1 PRODH PTP4A3 SEMA3F SERPINF2 SLC22A31 TMC4 TMPRSS6 TNFRSF14 UPK3A WNT11

Column: thnov14p4948s1.pdf-41-SLC51B
Genes (45): ACOX2 ADAM33 ANGPTL3 APOE ARHGEF16 C3 CAMK2N2 CCDC183 CHDH CITED1 DHCR7 EBP EPOP ESPNL FADS1 FZD5 GMDS HGFAC HSPA12B ISYNA1 KCNE5 LPGAT1 LRRC45 MFAP4 NTAN1 OAF PPFIA3 PRXL2B PSPH RBP5 SERPINA1 SERPINC1 SLC25A18 SLC43A3 SPINK1 STAT5A TMEM176A TNFAIP3 TNNC1 TRIM17 TRPV4 VWA5B2 YDJC ZBTB47 ZNF853

Column: thnov14p4948s1.pdf-45-SLC25A10
Genes (45): ABHD8 ADAM32 ADRA2C AIF1L AS3MT AZU1 B4GALNT2 BCAS4 BCL2L13 C12orf42 CEBPA CFAP251 CLCN2 CLMB CNNM1 CRB3 DCST2 DENND1C DLC1 DTX4 FAM117B FN3K GALK1 GLYCTK HDHD3 HUNK IDUA IFI35 INS-IGF2 ISOC2 KLF14 MMP17 NEU1 NKX6-3 NRARP P2RY11 PIDD1 PLXNC1 SERPINA6 SLC29A2 SNRNP35 SPTSSB SYCP3 THAP7 TPRN

Column: thnov14p4948s1.pdf-48-NPPB
Genes (45): ABCB9 ATP6V0E2 BAHCC1 BIK CAPN12 CARMIL2 CCDC39 CHLSN CMTM4 CXCL3 DDI2 ECT2L EEF1AKMT3 ELMO3 ENPP2 FAM124A FGF12 FZD9 GSTA1 JAML LRRC75B MAPK11 MCRIP2 MESP2 PIM2 PKLR PLCD1 POMK RHOD SAT2 SCUBE3 SHF SLC25A40 SLC2A4 SLC44A1 SLC6A12 STAP2 TMEM245 TONSL TREX2 UPB1 USP2 VMO1 WDR18 WNT10B

Column: thnov14p4948s1.pdf-50-PROM1
Genes (45): AGMAT APOC1 APOH ARHGAP45 BOLA2B CBLC CCS CYSRT1 DOK3 ERG28 FAHD2B FBXO27 FBXO6 FCGRT FRG1 GLYATL1 HMOX1 IL17RB LGALS2 LGALS4 LIN7B LOC730098 LSR NDRG1 PAQR6 PDK2 PKDCC PPP2R3B PROC PRR36 PTGES2 PYGL RNF207 RPL24 SCARF2 SEMA7A TM4SF5 TMEM185A TMEM54 TRPV3 TTC38 UNC119 WNK4 ZNF684 ZNRF1

Column: thnov14p4948s1.pdf-67-MIR191
Genes (37): ALAS1 ATP5MC1 CBX8 CD2BP2 CDT1 CHID1 CYB5R2 EIF3I ETHE1 F12 GMIP GRINA H2BC12 IER3 JUND LDHA LRG1 MYL9 NR2C2AP PCIF1 PLA2G15 PSMB6 PTMS R3HCC1 RPL31 RPL7A SGSM3 SNAI1 STX5 TBX2 TGFB1I1 TMPRSS6 TMUB1 TOMM5 TRIP13 UCP2 YIPF2

Column: thnov14p4948s1.pdf-78-MDK
Genes (38): AMOTL2 ARF1 ARHGEF5 CERCAM CHST13 COX4I1 COX8A CYC1 DGAT1 EFHD2 ERAL1 FAAP24 FAXDC2 FBLIM1 GAA GAK H2BC15 ICAM3 INF2 LSR NME4 PHB2 PLA2G12B POMGNT2 PRKAG1 PTK2B RAD9A RPP25 RPS12 SESN2 SLC8B1 SPR STMN3 TACC3 TEDC2 TMEM201 VAT1 ZNF593

Column: thnov14p4948s1.pdf-86-TLN1
Genes (43): ABHD16A ADA ANKRD54 ATG4B BET1L CALR CCDC183 CHPF CPQ DDX51 DIABLO ECI1 ECI2 FASTK GCDH IFITM3 IFT22 JUNB LZTR1 MAPKBP1 MRPL46 NENF PAFAH2 PHPT1 PIGY PIP4P1 POLR2J PTPA RAB15 RBCK1 RPL37A SAMD1 SLC2A4 SLC51B SPAG5 STK16 THOP1 TRAPPC14 TSFM TUBG2 UBTF WBP2 ZNF688

Column: thnov14p4948s1.pdf-90-SLC25A11
Genes (41): ADRM1 ALG3 ALS2CL ATP2A1 C8orf58 CDC45 CHMP1A COG4 EIF5A EME2 FBXW5 FKBPL FLNB HP HSDL2 HSPA2 LLGL1 LTAP1 MAFF NDUFS2 NSDHL NTAN1 NUCB1 OSGEP PDLIM7 PGD PIAS3 PSMD3 PYCR2 RHOT2 RPS4X SLC26A1 SPAG7 TBL3 TECR TOM1 TRIP10 UCHL1 ZFPL1 ZNF48 ZNF503
